Paper: PMC11512675
Gene lists read by software from the paper's tables and supplementary files (Rummagene). Names were converted to human gene symbols, whatever the organism studied; row order is not kept.

Column: v1.xml-Table_1-Locus_-_gene
Genes (26): MTARC1, PSD3, HSD17B13, GPAM, PNPLA2, APOH, PTPRD, PPARG, ATG7, MERTK, ERLIN1, TRIB1, GCKR, APOE, PNPLA3, HFE, SIRT5, GUSB, APOB, SERPINA1, CIDEB, FTO, SREBF1, TOR1B, TM6SF2, INSR
